Gene lists read by software from the paper's tables and supplementary files (Rummagene). Names were converted to human gene symbols, whatever the organism studied; row order is not kept.

Genes (35): DPF2 TRMT112 SF1 CDC42EP2 LRFN4 POLA2 MUS81 RPS6KA4 RAB1B SCYL1 RIN1 CCDC85B FIBP SIPA1 ZNHIT2 CDC42BPG RCE1 RBM14 RELA SLC29A2 FAM89B GRK2 ZNRD2 LTBP3 MAP4K2 MRPL11 VPS51 CAPN1 CTSW ANKRD13D SF3B2 MEN1 FRMD8 EIF1AD MAP3K11
Column: Table_1.xlsx-eQTL_BRCA_3mb-Unnamed_3
Caption: (B) The eQTL results for rs3903072. A full list of eQTL genes is in **Supplementary Table 3**  Click here for additional data file

Paper: PMC6715770
